Source: Rummagene, which extracts columns of genes from supplementary tables. Genes are given as human symbols even where the study used another organism, and not in the table's order.

Genes (16): KRT5, KRT6B, KRT17, SPARC, ATP6V1C2, KRT6C, KRT6A, CXCL8, ACTG1, COL3A1, KRT16, COL1A2, HSP90AB1, CEACAM6, COL1A1, MAGEB17
Column: 41598_2023_Article_44459.nxml--Up_regulated
Caption: samples used in this study. After integrated analysis, with a p value < 0.05, 50**3**  The top 40 most significantly DEGsGene symbolGUCA2APYYAQP8GUCA2BZG16CD177IGHA2CLCA1UGT2B17APOBCLCA4SYNMMT1MSLC6A19MT1GPADI2APOA4OTOP2ANPEPADH1B

Genes (19): SYNM, AQP8, PADI2, ZG16, CLCA4, CLCA1, CD177, APOA4, SLC6A19, UGT2B17, APOB, MT1G, ADH1B, PYY, MT1M, GUCA2A, OTOP2, ANPEP, GUCA2B
Column: 41598_2023_Article_44459.nxml--Unnamed_3

Genes (279): APOBR, CEACAM7, PPP1R14D, ANPEP, KLK1, INSL5, CHST5, HBB, CLDN8, FRMD1, GGT6, F13A1, VIPR1, REG1B, MOGAT2, TST, SLC26A3, FCGBP, SYNPO, CLIC5, CD163L1, FHL1, NCAM1, SCARA5, GUCA2B, IGFBP6, CNN1, PDE9A, SLIT3, HSD11B2, PRDX6, MZB1, GSN, MEP1B, TMEM236, TMIGD1, ATP1A2, ACVRL1, DEFA5, FXYD3, SEMA6D, LIMS2, APOB, NAAA, GUCA2A, MYOM1, GPA33, NEDD4L, VSIR, FABP2, HSPB6, DENND2A, MS4A12, TMEM82, CA4, PKIB, SLC26A2, JCHAIN, PLIN4, SLC25A23, CLDN5, HMGCS2, DNASE1L3, DPT, IL1R2, ABCG2, BTNL8, ENTPD8, UGT2B17, ITIH5, CA7, MT1F, SLC17A4, CRYAB, ANK2, ALDOB, CASQ2, FLNC, SI, SULT1B1, PEX26, DAAM2, HSPA2, MTTP, MEP1A, KLF4, AKR1B10, VSIG2, AKAP12, SECTM1, LGALS4, CACNA1H, SYNPO2, CKB, RBM47, MT1E, LYPD8, TDP2, MUC12, CLU, MT1M, HHLA2, GHR, C1orf115, PCSK5, KCNMA1, NAALADL1, FOXP2, GBA3, BMP3, LDB3, FAM3D, TCN2, ETHE1, OTOP2, FLVCR2, TMEM54, SLC30A10, WSCD1, PDK4, PHGR1, B4GALNT2, AOC3, PLA2G2A, HEPACAM2, B3GALT5, ATP2B4, ENPEP, ZG16, LGALS2, GCNT3, CREB3L3, BCAS1, TSPAN1, ACTG2, CA1, SELENBP1, SYNM, PYY, CDHR5, HSPB8, SCGN, BEST2, ZZEF1, CFL2, ADTRP, PRAC1, ATP2A3, PCK1, TPM2, GSTA1, C11orf86, ADAMDEC1, RASL12, GCG, HBA2, DES, TRPM6, CEACAM1, MASP1, PADI2, ACADS, ACSF2, TRPM4, CLEC3B, PPARGC1A, HOXB13, CALD1, ADH1C, PDLIM3, LDHD, PI16, CLCA1, DMD, EPB41L3, CA12, PDZRN4, SULT1A1, TPM1, MGAM, FER1L6, CYBRD1, STAP2, C1QA, MT2A, BEST4, CYP4F12, ITLN1, APOC3, SLC7A9, SLC51B, ST6GALNAC6, MT1G, HMCN2, FLNA, ABCB1, APOA1, CIDEC, CHP2, AQP8, SLC15A1, MYL9, GPR15LG, MT1H, VILL, CHRDL1, AHCYL2, CES2, PYGM, C19orf33, USP2, SCNN1B, TPSAB1, ITM2C, PLAC8, CLCA4, ALPI, PTPRH, LGALS9C, PPP1R12B, RHOU, XPNPEP2, MB, TNS1, ACACB, CCDC69, FABP6, TSPAN7, LGI4, BTNL3, ENDOD1, CPXM2, GABARAP, CA2, SGK1, EDN3, ACE, SST, AHNAK, SELENOP, SORBS1, LMOD1, SLC16A9, TMEM37, SLC6A19, CAP2, HRCT1, NEGR1, TRHDE, HSD17B2, ADH1B, SULT1A2, SACK1E, CES3, PIGR, MUC2, CD36, FBLIM1, MOCS1, SLC4A4, TCEA3, PDCD4, TMT1A, SMPD1, EPHA7, MYLK, SLC10A2, C7, APOA4, MAOA, FABP1, TPSB2, CD177, MT1X, MYO1A, SCIN, B3GNT7, SPIB, SMPDL3A
Column: 41598_2023_44459_MOESM2_ESM.xlsx-Table_S3-Unnamed_4
Caption: We downloaded four original expression RNA-Seq datasets: SRP2**1**  Supplementary Tables

Genes (35): GUCA2B, COL1A1, APOB, GUCA2A, SYNM, HSP90AB1, CLCA1, OTOP2, MAGEB17, CEACAM6, CLCA4, PADI2, SPARC, COL3A1, ADH1B, PYY, KRT17, KRT16, MT1G, KRT6B, MT1M, ANPEP, KRT6C, AQP8, COL1A2, UGT2B17, CD177, ZG16, SLC6A19, CXCL8, ACTG1, ATP6V1C2, APOA4, KRT6A, KRT5
Column: 41598_2023_44459_MOESM2_ESM.xlsx-Table_S7_Co-Expression_matrix-Supplementary_Table_S7_Co-Expression_matrix_for_40_DEGs; 41598_2023_44459_MOESM2_ESM.xlsx-Table_S7_p_value-Supplementary_Table_S7_p_value_for_Co-Expression_matrix_of_40_DEGs
Caption: We downloaded four original expression RNA-Seq datasets: SRP2**1**  Supplementary Tables

Paper: PMC10564945
